Paper: PMC2917352
Gene lists read by software from the paper's tables and supplementary files (Rummagene). Names were converted to human gene symbols, whatever the organism studied; row order is not kept.

Column: pone.0011966.s002.xls-Genes_differentially_expressed-Micro_array_SeqName
Caption: in gene expression between the subsets at a p value (significance level) of p<0.01 (**Table S1**)  Genes with significant modulations over the whole genome micro-arrays.(0.22 MB XLS)  Click here for additional data file
Genes (458): CYBA COL9A2 KIR2DS1 SH2D1A TNNI3 TREM2 RPS6KB1 EEF1G FXYD5 MYADM DUSP2 CCL3 SPAST COMMD3 FCHO1 OLFM2 CREB3 ABCG1 KRT74 PGGT1B SSR4 GPRC5C ATF4 TAPBP RAB43 KIR2DL5A ENTPD6 TRMT5 RASSF4 ZNF501 GNL1 RORA GBP1 CD79A COL11A2 DSP KRT16 BNIP3L CHKA HYOU1 MGAT5 ICOSLG NPNT TULP3 GMPPA BNC1 TCF7 A3GALT2 PTGDS TSGA10IP MAL SYNE2 ANO9 CORIN RPL39 ITM2C KIR2DS2 SRSF7 TXK ZSCAN18 COCH RBAK CTAGE1 PEF1 METTL21A TF XRCC5 MBNL1 CLTB MYO1F FAT2 CD2AP RPS13 NFIX LGALSL PSMC4 ADAM32 NAA16 TXN CTSZ CD44 CHD7 FCGR3A GOLIM4 GNA15 DPYSL3 ACKR3 SPAG1 LRATD1 BHLHE40 XCL1 GTF2A1 NR1I3 KLHL21 SLC43A3 CRYZL1 S1PR5 CELSR1 SCAMP3 METTL16 PEX16 TNFRSF11A PHRF1 WDR1 ADGRG1 AMIGO1 VDAC1 HVCN1 XCL2 KIT WWOX NFE2L2 ANKS6 HOXA9 SLC12A7 SLAMF7 RTCA DHRS1 PPP2R5C EFNA1 NKX2-1 CD83 LMNA AKAP17A RASSF2 CLMB POU2F2 WHAMM ORAI2 KDM4C TSSK3 FN1 RAB8B PDE9A TLE1 PTCRA TOGARAM2 CCL5 RUFY3 YWHAG CCDC88A GID8 PIK3C2B IL2 FEZ1 HLA-E CERK LMNB1 THEM5 DYRK1A RUNX2 SMARCA5 PTTG1IP SLITRK6 CA5A ERLIN1 ACTC1 SIK1 EEIG2 MYH1 ITPR3 AVPR2 UBN2 ARHGEF39 EEPD1 DTX1 ACE2 SLC14A1 SCARA5 TMCO5A SLC29A3 H3C6 SLA2 LAT2 ACP2 FKBP11 GZMB KIR3DL2 PCDHGA2 TP53INP1 ITGAX NCOR1 ZDHHC23 PHF20 VSTM2B NUTF2 PAX3 LGR6 RPS15A ALDH1L1 OCM2 STC1 LMBRD2 AKR1C1 C5AR1 GK5 GNG2 STARD10 CCL3L3 HDAC10 PML HFE SLA TBL1X C10orf53 CARD11 ICAM1 HLA-DPA1 TTC7A PORCN NMD3 SPECC1 VTI1B BRAF TMX1 JADE1 PEA15 RPL10A THEMIS2 ELAVL1 LYRM1 UTP11 SOX4 DCX STAT4 TTC14 DCC ELMOD3 SMIM43 SUSD1 UBE3A SCML1 FCGR3B CD6 KDSR GNA11 IGFBP4 PAWR CDKN1B DUSP8 NSMCE4A HSPA13 CD48 RAPGEF6 YPEL1 POP1 RPS3 GRIK2 RFPL3 ZNF689 FKBP5 WNT11 RABL2A HAPLN3 MTMR1 MLST8 DRD5 TTLL3 HCN1 PTGES3 CELF5 ALDH7A1 TEX264 PLK2 CYB5R1 LAMC1 SEMA5A KRT13 PUM2 TMEM181 CDHR1 STOM DCAF12 SELL CLASRP FAM135B GDF9 IFI27L2 GZMK EEF2K ITGA5 IRAK3 RAB11FIP4 GNAQ KIR2DS4 WDR70 KANK3 ITIH2 DPH5 CHRDL2 WASHC1 SZT2 SLC61A1 S100A12 ESD PRSS23 DNAJA1 SPIC AHNAK FLNB LAX1 CLSTN3 HIC1 SNX16 TXNL4B KLKB1 AGPAT5 EPG5 ZNF845 GRIN1 SFTPC HABP4 GLS2 KRTAP15-1 TRIM37 COPS4 KIRREL3 SHC4 POU2F1 ANKRD13D PKN2 FNBP1 NPC1 NARF AHR KLHL7 SLC60A1 CST7 ARTN CHD2 CLCA2 ST3GAL4 ACSL6 PHOSPHO1 XPR1 PAX8 AGAP3 MASTL VAV1 KCNH2 TMEM123 TMEM131L LCORL C11orf68 CPA5 ZP1 POMK GPR135 HELLS DUSP14 PAFAH2 ZNF74 WASHC3 SERTM1 CYCS TSPYL2 TRNP1 ESPL1 TSPYL4 DCP1A SLC13A3 HNRNPA1L2 DUSP4 ZNF286A ZNG1E SPTLC2 CD244 HDAC4 HEATR9 MFGE8 SSTR2 LYAR CNTN2 UAP1 ALPK3 RIPK2 KCNF1 BID OR10R2 AKR7A3 NABP2 NTN3 TBC1D24 DCUN1D1 HSPA4 TNFAIP3 NOL11 ENTPD5 SLC24A4 RPL13 UPP1 PPIL4 PRR7 KMO COTL1 MAPK15 FRAS1 ABHD2 SFTPA1 PQBP1 CBFA2T2 RP9 KRT80 RRAD FHOD1 TNFSF15 SELENOK COX6A1 CHST7 PIK3CD RNF213 GATA3 FOXF1 E2F6 HLA-DMB RBMS3 PSTPIP2 GAB1 PTGR3 CFAP210 TTC8 TNXB AXIN2 CCL4 TPT1 GPNMB MPL CPZ NAGK RRAGA TEC TMEM168 PTCH1 MKNK2 ABRA CD200R1 KIR2DL2 RPL7A ZFYVE26 CSNK1D NEK3 BDKRB2 DRP2 SCARA3 GNPTAB KIR3DL1 ISM2 CCL23 HSPB6 GCDH ABI1 ATP5ME PSMD5 FANCE FGFBP2 C5AR2 MAP3K8 BARX2
